Paper: PMC10854717
Source: Rummagene, which extracts columns of genes from supplementary tables. Genes are given as human symbols even where the study used another organism, and not in the table's order.

Column: cancers-16-00523.nxml-Table_2-Gene
Genes (8): CDK12 BRCA1 ATM BRCA2 RAD51B RAD54L ARSI PPP2R2A
